Paper: PMC11700610
Gene lists read by software from the paper's tables and supplementary files (Rummagene). Names were converted to human gene symbols, whatever the organism studied; row order is not kept.

Column: supplemental_materials_jbmr_final_ms_m23040222r3_clean_zjae191.docx-1-Gene_Symbol
Genes (141): EPAS1, CDKN2D, PTH1R, CREBBP, ITGA1, F11R, CDKN1A, GRN, MCF2L, ADAMTS2, TIMP3, COL1A2, FLT1, ADAMTS1, ADORA2A, FGF13, MED1, EGR1, CASP3, MMP13, SDC4, MYB, SCG2, RICTOR, GATA6, COL18A1, FGFR1, PRKAB2, DMP1, CFB, ADRA2A, CXCL6, PTGS1, NOX4, THBS1, FGFR2, IL6, SEMA3A, PLA2G4A, CXCL2, EPOR, STK4, PROS1, SLIT3, GNA13, BTG1, TRPC1, ATP1B3, ANGPT1, PRICKLE1, PLXNB3, PIM1, ATG7, ARHGEF15, PLXNA4, PTGER3, SERPINF2, EGLN3, RHOJ, IL12A, KITLG, CITED2, ELAVL1, TBXA2R, CALR, GSK3B, DAAM1, IL17F, HLA-G, YWHAZ, BRAF, VLDLR, FGF7, DDAH1, CXCL10, CYSLTR2, THY1, BRMS1, LOXL2, EDNRA, PPP1R16B, TNC, PF4, VWF, PIK3R1, PTGS2, RCAN2, PLAU, LTBP1, IL1B, HIRA, EMILIN1, ITGAV, SRC, TGM2, EGF, NR3C1, TAL1, HS6ST2, FLNB, PRKCE, VASP, CD34, KLF2, SELP, PRKAB1, PTGIR, GREM1, C1GALT1, XIAP, PTPRZ1, EPHX2, GRAP2, COL13A1, ATOH8, LEFTY1, F2R, ITGB4, ZFPM2, PECAM1, PBX1, MYOF, PRKCA, CLEC1B, ITGA7, EHD3, TUBA4A, SUFU, RPTOR, PDGFB, ADGRG1, CXXC5, COL8A1, LAMA4, CYP51A1, RECK, INPP4B, CDH2, EFNB2, PAQR3, DCTN5

Column: supplemental_materials_jbmr_final_ms_m23040222r3_clean_zjae191.docx-2-Gene_Symbol
Genes (7): SRC, CXCL10, ANGPT1, PDGFB, FLT1, PECAM1, PF4
